Paper: PMC6434199
Source: Rummagene, which extracts columns of genes from supplementary tables. Genes are given as human symbols even where the study used another organism, and not in the table's order.

Column: CAM4-8-1289.nxml--Gene
Caption: The associations including 17 SNPs identified in six GWAS studies were presented in Table **2**  Statistically significant variants from GWASPLCE1C20orf54HEATRHAP1XBP1ST6GAL1SMG6PTPN2CHEK2KLF5TMEM173aATP1B2a
Genes (11): ATP1B2 CHEK2 HAP1 KLF5 PLCE1 PTPN2 SLC52A3 SMG6 ST6GAL1 STING1 XBP1
